Paper: PMC8979981
Gene lists read by software from the paper's tables and supplementary files (Rummagene). Names were converted to human gene symbols, whatever the organism studied; row order is not kept.

Column: 41467_2022_29487_MOESM6_ESM.xlsx-Supplementary_Fig_S14-Unnamed_0
Genes (774): MAP2K4 TBP WIF1 S1PR1 DLGAP5 GGH NOTCH1 POLD1 MYCT1 IL1RN KIF23 EREG WDR77 SFRP4 IFT140 PTEN GSK3B KRT6B CKS1B HLA-E RPLP0 SYTL4 CDK4 NDP TNFAIP6 FGF7 PTCH1 IL12RB2 CD44 COL4A6 POPDC3 ADM NOD2 SPRY1 HLA-DMA MFNG MMP14 FOXP3 H3C10 PARP2 LFNG PIK3CA NKG7 GAS1 HDAC6 TIGIT LEFTY2 PIP TEK SKA3 PRKAA2 IGF1R B3GNT3 PRKDC MRPL19 MAPK8IP2 COL11A1 BNIP3 BAIAP3 MMP9 CDKN2C CDC25C PTTG1 NEO1 IL1R2 TGFB2 DDX39A POLQ STAT1 SOCS3 EP300 ELF3 LEF1 SMO MTOR SRPX WT1 IL6R EMCN GZMM SFN TWIST1 PSAT1 PDGFB LEMD1 CXCR6 PRKX KIAA0040 TFF3 CLDN4 CDC20 PPP2R1A THBS4 NRXN3 PALB2 RB1 RASAL1 EDN1 ITGB6 COMP SERPINH1 CDH2 HEG1 HLA-DPA1 TGFBR2 TSPAN7 CDKN1B TFF1 CACNA2D1 NRDE2 CDKN2A CKMT1A AR RBL1 NUPR1 IL11RA PALMD SFRP1 VIT NASP ETV4 CCR5 PIK3R3 CCNB1 TNKS2 GASK1B LAMB3 CDK1 FGF1 H1-2 SELE RBX1 PDE9A SOX10 HLA-B OGN GRIN1 CDKN2B DLL4 THY1 BAD PROM1 MET FZD10 PMS2 HLA-DQB1 TAPBP FOXM1 PLAT WNT7B ACTB TP53 ITGAV EGLN3 AREG LPL ITGB1 KIF2C ZNF205 FGFR2 EIF3B FUT3 RORB RAD51 DIPK2B PAX8 PTGDS WNT11 CXXC5 CCL5 SKP2 NSD3 HGF OAZ1 SERPINB5 TNN CCNA2 NR4A1 SPN PDK4 NDC80 DUSP6 CDCA7L DEPDC1 NOTCH3 TWIST2 ISG15 CDC25B MMP11 ACVRL1 MLH1 ASPM HEMK1 PLA2G4A RELN CCNA1 IL2RB MMP3 ANXA9 PKMYT1 GRIA3 JAK1 COL7A1 KIFC1 VCAN SMC1B RNASE2 NTRK2 TIMP4 FGF13 ERBB2 IL6 LEP LTB NEIL3 RPS6KB1 S100A14 ROCK1 SHE ZEB2 BNC2 SIX1 HOXA9 ACTR3B EFNA5 TLE3 CD19 IKZF3 SLC39A6 PLCE1 MYC ATOSA PHGDH IRX1 MRE11 IRF6 RPS6KB2 MAPK10 CHAD TYMP CYBB MME BMP7 TCF7L1 FGF2 MUS81 CHRNA5 GATA3 LRRC32 SLC2A1 TLR4 S100A7 HLA-DPB1 WNT4 ACVR1B CD24 PTGER3 ROCK2 LRP2 CACNG1 CCL7 CDKN2D MAP3K12 NFKBIZ HLA-DRA TYMS CXCL12 SPDEF PRC1 AURKB PDCD1LG2 EGLN2 CLEC14A FOXC2 COL27A1 PIK3CD CNTFR VIM PREP GPX3 CEACAM5 HAS1 GUSB PCK1 F3 SMAD3 EGFR RBL2 ATP10B BMP6 SHMT2 CD68 CYP4F3 SPC25 NUF2 TBC1D10B KCNB1 H2BC26 EDNRB ZIC2 DSC2 PRKCB WNT2 CCL3L1 MMRN2 SDHA PIK3R1 RPS6KA5 TGFB3 CCNE2 CLDN7 DPT WNT5B FOS G6PD MKI67 CD163 CD27 BAIAP2L1 STK11IP PUM1 TFDP1 FAM124B HAPLN1 ABCF1 ANGPT1 CDC6 INHBB AXIN2 SMURF2 CXCL5 KIF14 ERBB4 VEGFD CDK6 ETV7 CDCA5 PCNA KRT17 BMPR1A ZFYVE9 AXIN1 BLM BCL6B IL24 DKK1 HLA-C CBLC ALDOA BMP2 TBC1D9 RNF103 RAC3 GDF5 DUSP4 CACNA2D3 WNT10A CXADR NGFR BCAS1 TTK PDGFRB NFATC1 SUV39H2 PBX3 ST6GALNAC2 TPSAB1 UBB SOX9 ID1 COLEC12 BMPR2 CACNA1D MAPK3 PIK3R2 KDR CXCL13 CDC14B KAT2B RASGRF1 BRCA2 FGF9 PSMB10 PARP1 CD8B CD276 EGF CDKN1C PDGFRA HES1 NUMBL HK2 RFC4 DKK2 GNLY ROBO4 DTX1 GTF2H2 PECAM1 ASPN LIF ECM2 EYA2 PRF1 ESPL1 TSPAN1 CCR1 THBS1 ZEB1 RORA CLDN3 CD1E MLLT3 BDNF JAG2 IL20RA FAP CSF3R SNAI2 EPAS1 HSPA2 KRT14 SPP1 CLEC5A SIGIRR MAPT NETO2 AGTR1 FLT3 AURKA CD84 EYA4 COL6A3 SP1 FLNC MIA GABRP TMPRSS4 VEGFA PDCD1 ADD1 GDF15 KRT5 GLI3 BAG1 PSMB9 CDH1 WNT6 IDO1 CCL21 EIF2AK3 LAD1 MARCO FANCF SCARA5 CD274 DLL1 PLA2G2A NEIL2 BCL2 DTX3 SERBP1 SLPI CEP55 ANLN MAPK1 HDAC5 NOTCH2 NCAPH2 NUDT1 PLD1 PLCB4 JAG1 GJB2 GATA4 NR4A3 TNFSF10 COL2A1 PSMC4 CRYAB DHRS2 CD34 FHL1 RUNX3 PLA2G4F IL10RA GADD45B IL20RB APOE PPP2R2C HBB TCF4 OAS3 ATM CDCA8 PRKCA SHC2 TGFB1 LAG3 FOXC1 NPR1 DTX4 CDH5 MLPH TMEM45B MIS18A ERCC1 BORCS7 CAV1 NRCAM CFD ITGA6 BRCA1 GPR160 E2F1 MELK DNAJC12 HDC BMP5 GHR ITGB3 NEIL1 HMGA1 GNG4 GZMA FXYD3 MED1 APOD CCND1 IGF1 FST PFDN2 KLRK1 HDAC10 FOSL1 PPARG MS4A2 E2F5 CPA3 CD8A SMAD5 IL13RA1 RRM2 CXCL8 EIF4E2 THBS2 HELLS ARID1A TCEAL1 BAX ICAM1 CHIT1 JUN COL9A3 BBOX1 CDC25A SLC44A4 HLA-A H2BC9 PRLR DDB2 FGL2 PIK3CG CHEK2 SPRY4 MAD2L1 TOP2A ENO1 PYCARD CCL4 SIDT1 HLA-DMB PTGS2 WRN BBC3 CCND2 MAML2 TYK2 CTSW INHBA IL7R RASGRP1 DCN FGFR3 TMPRSS2 CEACAM6 PARP4 XRCC3 TNF ISM1 TAP1 RAD51C BAMBI HDAC2 PRKACB FNBP1 FLI1 CMKLR1 CKB SF3A1 TNKS PPP2CB SMAD4 FZD8 SOCS1 CCL8 ARNT2 SHC4 POLR2A FLRT3 BMPR1B CDC14A MYCN TTYH1 HLA-DOB OCLN APH1B FGFR4 TFRC CCNE1 NSD1 RASGRF2 LEPR RAD52 CAMK2B PGK1 SFRP2 ADAM12 CDKN1A MUC1 SPRY2 CCL2 HOXB3 HLA-DRB1 ZFPM2 CACNG4 GADD45G PLA1A MCM3 CACNA1H FGF12 FZD7 SNAI1 PLAAT4 ALDH1A1 FGF18 FOXA1 PSMB7 MMP7 KRT7 BLVRA SOCS2 CREBBP BCL11A EIF4EBP1 BIRC5 ID4 MDM2 CETN2 DLL3 TUBA4A ID2 CENPF AGR2 CCR2 GRIN2A LAMC2 TLX1 SKP1 SACK1D ELK3 SMAD1 HLA-DQA1 WEE1 GREM1 ELOVL2 SOX2 MT1G AKT3 KIT JAK3 BMP4 HIF1A NCAM1 JCAD BMP8A DDR2 CHI3L1 JAK2 ITPR1 TRIP13 FSTL1 GRB2 CD36 PPARGC1A OLFML2B CXCL10 FZD9 PRKACA SOX17 SCUBE2 CDH3 BTG2 HDAC11 PGR IL2RA IBSP CALML5 IL22RA2 CDC7 WNT5A PLCB1 KIF11 GZMH PIM1 ENPP2 HDAC1 MSR1 HOXA5 HOXA7 EYA1 EXO1 MEOX2 GPC4 ADCY9 TIE1 MYBL2 JAM2 PLA2G3 CA12 UBE2T IL1B CDKN3 CACNG6 UBE2C LIFR AGT LAMA3 MCM2 IL3RA CLDN1 RAC2 PIK3R5 ZBTB16 BCL2L1 NPEPPS ORC6 ATAD2 MAF FGF10 NRXN1 XRCC2 FSTL3 STC1 LTBP1 GRB7 CXCL9 HOXB13 FBN1 RAD54L IL4R GADD45A BCL2A1 FREM2 ABCA8 ACVR1C HNF1A GZMB ESR1 NAT1 TBX1 TAP2 EFNA3 PAX5

Column: 41467_2022_29487_MOESM4_ESM.xlsx-RNA_QASeq_primers-gene
Caption: All oligonucleotides were purchased from Integrated DNA Technologies (**1**)  Supplementary Data 1
Genes (20): TFRC RPLP0 PGR ACTB MKI67 CCNB1 SCUBE2 BCL2 GAPDH BIRC5 MMP11 AURKA ESR1 MYBL2 GUSB GRB7 ERBB2 CTSV CD68 BAG1
